Paper: PMC6951022
Gene lists read by software from the paper's tables and supplementary files (Rummagene). Names were converted to human gene symbols, whatever the organism studied; row order is not kept.

Column: v1.xml-Table_2-Unnamed_0
Genes (18): ASH1L, DOT1L, EHMT2, EZH1, EZH2, HEMK2, KMT5A, KMT5B, KMT5C, NSD1, NSD2, NSD3, PRDM9, SETD1A, SETD1B, SETD2, SETD7, SETDB1
